Paper: PMC7017286
Source: Rummagene, which extracts columns of genes from supplementary tables. Genes are given as human symbols even where the study used another organism, and not in the table's order.

Column: genes-11-00003.nxml--Motif_ID
Caption: and the top five enriched and identified motifs for each tissue are listed in **Table 5**  Top five significantly enriched transcription factor binding motifs identified in tissue-specific active enhancers. Tissue specificity of the active enhancers was defined by overlap of H3K4me1 and H3K27ac in the same tissue and no overlap of these marks in this region in any other tissues, and tissue specificity of the binding motifs was then defined by detection of an enriched binding motif in only one tissueSP3TFDP1TFAP2ATFAP2CKLF16TFAP2A(var.2)TFAP2BMZF1Ascl2ASCL1NEUROD1SP2SP1ZfxZNF740THAP1ESR2ZBTB7ASP8CTCFLFOXO3 1FOXC1 1Arid5a
Genes (19): ASCL1, CTCFL, ESR2, FOXC1, FOXO3, KLF16, MZF1, NEUROD1, SP1, SP2, SP3, SP8, TFAP2A, TFAP2B, TFAP2C, TFDP1, THAP1, ZBTB7A, ZNF740
